Paper: PMC12475958
Source: Rummagene, which extracts columns of genes from supplementary tables. Genes are given as human symbols even where the study used another organism, and not in the table's order.

Column: JCP-240-0.nxml-Table_2-Gene_symbol
Genes (6): ATP5F1B, FOXO3, SDHA, STAT3, TP53, YWHAZ

Column: JCP-240-0-s002.docx-1-Cytokine
Genes (17): CCL4, CXCL13, CXCL9, GDF15, ICAM1, IFNG, IL10, IL15, IL17A, IL18, IL6, IL7, MMP2, MMP9, MPO, TNF, VEGFA
